Paper: PMC9782513
Source: Rummagene, which extracts columns of genes from supplementary tables. Genes are given as human symbols even where the study used another organism, and not in the table's order.

Column: ijms-23-16101.pdf-8-Protein_Name
Genes (5): CNR1, CNR2, FAAH, HPRT1, SLC6A4
